Paper: PMC8617492 (part 4 of 5)
Gene lists read by software from the paper's tables and supplementary files (Rummagene). Names were converted to human gene symbols, whatever the organism studied; row order is not kept.

Column: pnas.2114326118.sd07.xlsx-Per-gene_name
Genes (1685): ZNF496, VPS9D1, YBX3, ST8SIA1, SMC5, RAD23B, SGSM2, NR4A3, BRI3, COL12A1, ZNF160, RERGL, SIPA1L1, CPE, MACROD2, ZNF420, WWTR1, P2RY14, NDUFB7, CTDSP1, SENP2, CD9, CYSLTR2, MTSS1, NDUFS7, PTBP1, ENOX1, DRC11, DNAJC18, PDE4B, ACTA2, WDR19, ZNG1B, UNC5C, RPL10, SPATS2L, AIDA, VEZF1, SLC13A3, LCP2, NR4A1, FBLN1, STXBP4, ST7, C2CD5, TRIM37, TSPAN18, KREMEN1, GLO1, ATG3, SVEP1, CLDN5, BLTP1, SEC16A, ABCC5, CTIF, WDFY2, KATNAL2, ZNF385D, SIN3B, IARS1, ARMH3, SMARCD1, TXLNG, EFNB2, SH3PXD2B, DGKG, SPON1, TMEM144, FAM20A, COMMD6, GCC2, SH3KBP1, MXRA7, SYNPO2, VIT, KSR1, CENPC, SRGAP2B, CHP1, CCNH, PPHLN1, KPNA1, ELP4, RAI2, ARLN, PKP4, FHL5, KIF13A, FCF1, LTBP4, PDZRN4, PTEN, NARS2, MYRIP, C2orf72, MBNL2, ABL2, MIPOL1, GXYLT2, TAOK2, PSEN1, ATAD5, FEM1B, SLC2A4RG, ECPAS, TPM3, HIP1, THSD7B, EIF4H, RACK1, NFIB, PID1, PHIP, UCHL1, ACYP2, RNF217, OSBPL10, ABI2, HSPA4, NOS1AP, GPC3, MT-CYB, PDE8A, COPRS, CSRNP1, NRXN3, DAPK2, TMX1, KIF3B, OTUD7A, NFKBIZ, CSMD2, OSBPL1A, MOCS1, AKAP1, CAV2, VAMP5, YARS2, STIM1, SLC20A2, RNF115, VGLL3, AKAP7, CPED1, DCUN1D1, DGKB, RBFOX1, PTPRA, FMNL2, BMP2K, LRP1B, MAGED2, FBXO36, WBP11, APOO, CYREN, FOXO1, ITGA3, ZIC2, SERTAD2, KCNS3, NRGN, ZNRF2, PTPRE, TRPM3, DAB2IP, CYP4X1, NUCKS1, ORC4, CHD2, SLC4A4, FGGY, TACC1, AGBL4, SVIL, MFN2, CASP8AP2, TOM1L1, ACSM3, SLC71A2, GUCY1B1, BTBD9, XPO1, PTCHD4, ARIH1, PSMD1, INPP5B, HLA-A, DLGAP2, ANKS3, ROCK2, SUSD6, NFIA, LAMB1, EGFL7, ESRRG, MYL12A, AADAT, TMPO, FOXP2, NRXN1, ANK3, MYLK, MCF2L2, MTM1, TSPAN7, PDLIM1, USP33, WDR11, OAT, CADM2, ME2, HMGCS1, NDUFB9, SUPT16H, ALDH7A1, GOLGB1, LAMB2, SLC19A2, KLHL7, CSNK1G2, HTRA1, PIK3CD, SPTLC3, SMOC2, TAGLN, RETREG2, SLC75A1, RPL23A, SIVA1, CDK14, MID1, NAPEPLD, OSBPL3, PPP1R12C, DDT, HEPH, FUT8, RAPH1, HS2ST1, ANTXR1, GPER1, IDNK, PTCD3, GAN, COLEC12, GBF1, ANO3, PLCG1, PRMT3, KIAA1671, PTGIS, H2AC6, DOCK5, PLAT, KANK1, GK5, CYBA, MPPED2, FAM168A, DEAF1, PLD1, MDC1, PHKB, FHIT, DNMT3A, UAP1, OPHN1, COL11A1, KCTD13, BLCAP, CBX3, WAPL, RGS5, ST3GAL1, SNED1, KDM2B, ABI3BP, HIF3A, PRMT9, BDP1, FUBP3, SSTR2, MGP, LRMDA, THBS2, SLC66A2, IFI27, ARHGAP29, FBLN5, ZNF654, PCSK2, PSMF1, NDUFB10, CNNM2, SLC25A17, SLIRP, CLTA, ARHGEF6, SOAT1, MPHOSPH8, ZNF385B, CLNS1A, BAZ1A, C7, SLC25A36, RBBP6, HES4, BNC2, WDR6, PAFAH1B2, SF3B1, TJP1, DLC1, LRRC41, THOC2, CDC42EP4, LGR4, GALNT10, MT-ND2, USP32, GGT5, METTL17, RNF14, FERRY3, BACH1, RABGAP1L, RPL36AL, MYO1B, FIGN, RCOR3, ALDH1A2, ATP9A, PPM1L, EFL1, CERT1, SLC12A6, ADARB2, VPS28, DAB1, MORC3, CAND1, MPZL1, GALNT18, SCMH1, GPR155, SYT11, NEK6, CEP295, PDZD2, KIF13B, UBR1, DDX55, TMEM50A, IL1RAPL1, EBF2, PPARD, MED15, ACADL, RGL3, RPS25, ARF1, PAPSS2, REPS2, DNAH11, DCAF6, RANBP3L, TEFM, PCBP4, RPRD1A, TCEA1, MON2, FRMD4B, B3GALNT2, LPAR1, COL18A1, ETS1, PDCD6, ABCA1, FCGRT, SIK2, BCL2L1, IQGAP2, MT-ND1, IFNGR1, LRFN5, TPTEP2-CSNK1E, USP22, ARHGAP32, RIPOR1, TYW1B, ANXA2, IFNGR2, ABCC4, SMAD6, MED4, ALCAM, PCGF6, UTP4, RPS6KA5, SLC6A1, SOX5, SAP30L, PLXDC1, LPGAT1, STARD8, COA1, CYTH3, GPRC5B, VPS54, TBC1D2B, SLC35F5, ANKIB1, PTPN13, LARGE1, ZNF565, MTSS2, CCDC88A, ATP1A2, CSAD, ZMAT1, TEX264, TMSB10, HNRNPL, CELF1, GRIA4, ISYNA1, CIZ1, RGS7BP, RALGAPA2, SIGIRR, SVIP, CUL3, COXFA4L2, ARHGAP42, CCDC30, MDGA2, ELP2, DOCK9, SMOC1, GPR107, VTA1, ELF1, PACS2, FTO, PPP1R9A, SMIM8, RPL29, NOSTRIN, RGS4, ABLIM1, LMO4, NPY1R, TULP3, EMP2, ARID5B, TRIM22, LATS2, ENO1, TBXA2R, NME5, ILRUN, SLC39A10, NUP205, HSP90AB1, TUBB6, PLAGL1, COL21A1, FLNB, MACO1, KIAA0753, CAP2, MAGI1, RASGRF2, CTBP1, LBH, ISG15, ITM2C, PTGES3, ACTR2, PARK7, CALCOCO1, RRBP1, MAP2, UBA6, NOTCH3, NT5C, ANP32A, SLC38A10, PRELID1, FAM228B, FOXD1, ZCCHC24, RAB11B, SELENOW, FAT4, MCPH1, GABBR2, RIN2, C1S, CTBS, CLIC1, ZNF148, YIPF3, VAV2, PPP1CC, PRMT7, ACTR10, ILKAP, TCERG1, DNM2, TMEM184B, DYNLT3, JCAD, SMG1, GCNT2, LOXL2, JARID2, SHTN1, IFRD1, SEC61A2, TBX2, ARHGAP6, ERICH1, ARL1, DDAH2, EIF2AK2, PACSIN2, GTF2IRD1, CLK1, SLC30A5, BMAL1, SSBP2, HNRNPC, ZDBF2, MECOM, MAPK8, SPOCK1, GPBP1, BMP5, AGRN, VPS26B, PIK3R1, SMIM14, NDRG2, NFASC, SULF1, ACTN4, MLH1, FBXL4, INF2, ZC3HC1, CD46, PSME4, EHD2, NPTN, AGAP2, HSP90AA1, PRIMPOL, CSRNP3, SLC2A13, PSMD7, FOXQ1, CALM3, PHF3, CAPNS1, MELTF, SLC4A7, PKP2, OPTN, PDLIM5, NTN4, LTAP1, DISC1, G3BP1, TECPR1, ABCG2, CCNB1IP1, ITIH5, UGP2, GAPDH, GRM8, WBP2, SORCS1, PRXL2C, CD151, ORC5, ADAMTS9, FGF14, NSMCE2, C1GALT1, SEMA3C, CACNA1A, C16orf95, POLDIP3, USP11, HINT1, MCCC1, SUMF2, LUC7L2, SPATA22, TCF20, FAM110B, GNAL, DNAJC8, SESN3, LHFPL2, DYNC1I2, SESN1, RHBDD1, DRG1, NEDD4L, MAP3K5, PPP2R1A, GCLC, DDHD1, OMD, PPP2R3C, MAP1LC3A, COL5A3, SMAD3, FNDC3B, RREB1, PRKAR2B, PIGL, TUBA1A, SELENOK, PDGFRB, ADIPOR2, CDC34, SANBR, RERE, NUBPL, CCDC102B, FAM91A1, SMG6, CYP20A1, SIDT2, BRK1, CNOT10, HOOK2, SERINC5, OLA1, LDB2, ERBB4, RASSF3, OSBPL9, DDX60L, D2HGDH, SLC16A4, SETD7, SKIL, RAD51B, IGF2R, TWIST2, ALG13, RPL13, STAMBPL1, ZNF322, ABCA9, AK4, SYNE2, TMOD1, MT-CO3, LZTS1, ARSB, ELP1, ADAM12, FKBP5, CARMIL1, ELN, DOK6, CHD6, CDC123, BGN, SERINC3, ATXN7L1, JAM2, ZMIZ1, PRKCA, ZNF32, JADE2, CARF, GLIS3, COL4A3, FOXF2, PTGR1, RBM5, IGFBP7, SSH1, SLC36A4, CPNE3, AHI1, ZNF274, NTRK3, EXT1, GIGYF2, NCAPD3, AHCYL2, LRSAM1, SPATA6, BOC, TTN, APOD, TCAF1, DIAPH2, MSRA, KCNIP4, ADAM19, RBM23, KAZN, ST6GALNAC3, ASXL3, SORBS3, FN1, PCGF5, ZBTB25, ABTB2, EXTL3, PALM, PEX6, VPS13D, CA2, MAPK4, HACD3, KDM3B, COL4A1, LMO3, CD63, ARMCX4, DESI2, PTAR1, MAMDC2, RABAC1, UBL3, IGF1R, STAC, FOXJ3, ABAT, GTF3C2, CNTNAP2, HIC1, FRMD4A, ATP6V0B, BBS7, TENM3, TET3, MCRIP1, TBC1D1, SMIM3, AUH, CDK4, FYCO1, CYP27A1, LENG8, ARHGAP12, PUM3, CDS2, CD276, CELF2, ARFGAP2, LONRF1, ANKH, EPAS1, NT5C3A, KMT2D, MAP2K3, SPARC, HARS1, FBXL3, ZNF549, RLIM, GRK3, ZNF462, PAMR1, ITPR2, EPS15L1, PDE2A, RNF149, ARL15, EPS8, GPX4, PIP4P2, RARB, MICU3, PRELID2, SH3GLB2, RHOBTB3, PIM3, CORO1C, EPB41, BICC1, FBXL18, CSNK1G3, DIS3L2, ZFTRAF1, FAM107A, ARHGDIA, HECTD4, CTNNB1, ACTL6A, IGFBP2, OSMR, DAPK1, DHX15, BRD10, MAN2A1, PPARGC1B, FABP5, LMF1, TAX1BP1, MYO1E, CDK13, NLGN1, RPLP1, PDS5B, C1R, ANGPT1, XPR1, RPL8, CCNC, TAPBP, THSD4, UNC5B, SHQ1, KDM7A, NSUN3, STXBP5, ALKBH7, INO80D, DLGAP1, MCC, ARL5A, ZER1, CLU, ITM2B, FAXDC2, NHERF1, RRAGB, CSPG4, STAT1, ANXA6, BCL6, WDPCP, KLHDC3, PDE10A, RERG, MGLL, TMEM71, SLAIN2, ADGRB3, SUFU, SRPK2, ST18, SLC35F1, SLC25A6, HDAC8, SNAPC3, PRKAG2, B2M, NDRG3, PARD6G, TMEM184C, UBC, GNG11, LRPAP1, FBN1, MEIS2, NHSL2, STK33, SLC22A15, USP54, ZNF821, FERMT2, RNF11, YPEL2, SETDB2, CDH6, HDLBP, ACSL4, DSCAML1, OR7C1, ADRA2C, HIVEP1, RNF114, PLEKHA8, SLC37A3, TDP2, NECAB1, CCDC3, MRPS6, MT2A, BSG, MLLT1, PRUNE2, MPC1, SYTL4, NAA25, ARHGEF28, RASGRP2, FBXW4, NPIPB5, ABLIM3, PCDH18, GLI2, GNAI1, ASTN2, PPP4R1, ATP6V0A1, WDR17, CUL5, MGST1, COL8A1, CD99L2, HSPA1A, DPY19L1, MAP2K5, MAP4K4, ADAMTS1, IGFBP6, MZT2A, XPNPEP3, DNAJC10, BCAT2, SERPINB9, FBXO32, MAPK14, ORMDL1, DSCAM, XIAP, SYNDIG1, HCN1, DLGAP4, ENTPD4, ZNF490, CFLAR, FAM227B, SERGEF, NELFCD, STRAP, RAI14, PAPSS1, GRK2, POGZ, PSMB2, CPM, SLC25A5, IFT88, ANKRD50, CDK8, A2M, MCU, TNFRSF21, SNU13, RUBCN, NME3, WIPI2, ZNF519, TSPAN9, TMEM204, HEG1, VGLL4, DNAJC1, MOB1A, RAB30, SLC9A9, NCALD, RPS7, GTF3A, PDE8B, XPO4, SNAP25, PTPN4, RPS9, ABCC9, GSPT1, USP53, HMGXB4, DRC8, ADD1, UPF3B, VPS37B, TTBK2, NRDE2, PRKG1, RBAK-RBAKDN, ZNF562, CIBAR1, NR3C2, INTS12, STRBP, HNRNPF, ITGB5, WBP1L, TTLL7, PLSCR1, EFHC1, DIP2B, HNRNPA1, TBL1X, NR1H3, TXNL4A, ENAH, CUL4A, CMTM8, SNRPD3, ZCCHC7, EDA, PLP1, NSD1, ESYT2, DSE, GPM6A, SEM1, H1-10, TGFBR3, TMED5, DPH6, BACH2, KCNQ5, PDE7A, ABCA8, ATF7IP2, HUWE1, GRM7, FBXW7, HNRNPUL1, PIGK, LARP1, VIM, PKIG, ADCY1, PAK3, CMTR2, PKN1, PPP4R2, PITPNM2, SMNDC1, DDX46, B4GALT5, HDAC4, UBE2E1, TNIK, CAMSAP1, BTBD7, SLC7A5, PREX2, EPSTI1, GJC1, PHF21B, RPL10A, PIGC, NIPAL2, ASPA, APLP2, DDX17, GSN, KYAT1, GPRC5C, AVEN, EMP3, GPI, UGGT1, N4BP2L2, AEBP1, EPHA7, EFHD2, NOD1, EYA1, LMNA, PPCDC, HINT3, SH3BP5, ADCY3, KDM1B, AKAP10, PTPRS, ROBO1, KIAA1217, NINJ2, ADAM17, PATJ, TBC1D13, PLCE1, SH3GL1, VCL, ESD, OPA3, RBM20, ATRNL1, FAM171A1, C1RL, SYPL1, CEP44, XYLT1, IL6ST, DAAM2, PLCL1, JUNB, LRBA, TMTC2, CRTAP, MGAT1, IL17RD, FOXP1, IGFBP5, PIK3R4, TRIP4, ABR, ZNF587, ALPK1, CSDE1, PELP1, SLC38A9, ARMC1, PPIB, XRN2, SLC6A12, PSMD11, CREM, COL7A1, MAPKAPK2, SMARCA1, TP63, MT-ATP6, COL6A1, MAP4, PTPDC1, LDLRAD4, LRRC37A3, ZNF248, USPL1, RAPGEF5, GPX3, CNTN6, LRRC28, NUCLEOLIN, SLC24A3, TMEM232, LINGO2, KIAA0319L, KIF5C, APOL2, CHIC2, IFT54, SGK3, GPC6, EPRS1, PGM2, WTIP, RMDN2, TPM4, AFAP1L2, CYRIA, BAD, KCNMA1, ELOF1, SRPX2, GRM3, MOSMO, HIGD1B, DVL3, AOPEP, VWA8, LCOR, KCNE4, EYS, TBC1D12, SLC41A2, NSD2, CUX1, SEPTIN7, CCDC171, FHIP1A, EIF3H, COPS9, CLEC2D, RNF187, SARM1, ID3, RPS27A, GPAA1, GRB10, MYH9, FGD5, PTPRJ, SLC9A1, LPL, CSRP2, GPC5, FRA10AC1, CYP1B1, PCCB, ESAM, ANKRD26, ATG4B, TRIM28, RAB6A, RIPOR3, SOS2, HNRNPK, CLSTN2, KLF9, PIP5K1A, RAN, FHOD1, NTM, SCAMP5, CA4, NOTCH1, COL4A4, LRRC58, CA11, H3-3B, NGF, IGFBP4, COL4A2, USP12, PDXK, PPM1E, TPM1, ATP11B, UBE2R2, PCM1, SCARA5, USP46, APOLD1, CAMK2N1, LARP4B, SIRAL2, PLCB4, MAPK3, SMIM19, SFT2D2, ROR1, LCLAT1, NAV2, CSGALNACT2, NALCN, TAF1D, RNF24, SYNCRIP, IWS1, LTBP2, METRN, ADGRF5, ARPC5, ECHDC2, CCDC141, CLMP, SDK1, CSF1, FHL2, CSK, CLEC11A, CTCF, ZNF765, ASAP2, COL5A1, SELENOT, SPOCK2, SULF2, POLD3, NBEA, TTC8, PAG1, ORC2, CROCC, NOVA1, YWHAE, SHC2, CALCOCO2, SNX9, ZNF846, TMEM108, MYSM1, HSF2, FLT1, TMEFF2, RUNDC3B, CDK6, ABHD2, DCLK1, BABAM2, DHRS4L2, SLIT3, RPRD1B, PDE1A, CCNYL1, R3HDM2, PTTG1IP, ENPEP, CCDC200, RASL12, COQ9, TRRAP, SMARCC1, NKAIN2, RPE, CHSY1, TCP11L2, TENM2, ANKMY1, SPARCL1, RARS2, MED13, EPHX1, AGTPBP1, PER3, AMD1, CRKL, MBNL1, STAM2, PDGFD, NUP155, PCDH9, NT5C2, PALD1, DNHD1, PLEKHA6, PGAP1, MYO1C, RRM2B, KCTD20, CDC14B, CLEC16A, IQCJ-SCHIP1, VMA22, TAB2, VWF, PANK3, TRMT61B, LIMS1, LMO2, AKAP6, SEC22B, DRAM2, ANO5, LGALS1, CRYAB, RAB11FIP3, GPD2, KCTD1, CACHD1, BAZ1B, TRIM56, ABCB1, MT-CO2, JAK2, ZNF331, SEMA5A, HS3ST4, DCLRE1C, AHCYL1, UBE2V2, NDFIP2, DENND4B, RC3H2, EIF4EBP2, RNF38, CCDC85B, BUD23, DYNLL1, PPP1R14A, ZFAND6, PLAA, JUND, DNAJC6, DAGLB, PTGDR2, DHRS3, RIC3, DKK3, TSGA10, REM1, MRTFB, CRY1, TRIM33, JAK1, TRPC3, NOTCH2, ZFP90, LEPR, EMC2, IDI1, VPS13C, KANK2, MT-ND5, SPSB1, TMLHE, PICALM, RAI1, NELFB, TMEM127, RNF144A, SNRK, PRDX3, NCOA1, RFX3, CAMK2D, ZFHX2, ZFY, GNA11, MAP7D1, C8orf34, SP3, CEP83, CSTPP1, NR2F1, SLC19A1, SMCHD1, KRIT1, UPB1, SLC38A11, ZNF718, PODXL, GPR85, SYMPK, STK24, GMDS, UBA2, ANKRD13A, RAB21, CRYL1, DEK, RAB4A, RUNX2, MORF4L1, MTCH2, KDM5A, LITAF, GSTP1, SRSF2, ULK2, STIP1, HSCB, CTNND2, TRIO, NYNRIN, CYRIB, SLC9B2, LNPEP, RYR2, NAB1, CPLX1, C2CD2, SLC30A10, ITGA8, MTHFD1L, NUPR1, PTPN18, SP100, SLC12A7, ZBTB16, PCYOX1, TLK1, ABI1, MTF2, SPDYE3, CEMIP2, PIGU, CRIM1, RTN4, LRRC4C, PTPRK, ADGRL3, MT1E, APTX, CAMKK2, ZC2HC1A, SLC40A1, TBK1, TRAM2, ZNF398, FOXC1, CLMN, MAN2C1, SH3BGRL, PLXDC2, KLF15, PHF10, RGS6, DZIP3, PCDH17, CLIP4, ELMO1, APOE, TRAK1, EFEMP1, TOP1, MFGE8, ARHGEF37, CRIP2, TINAGL1, ARHGAP1, NDUFA5, SLC39A11, SET, ZBTB7C, TPT1, FGFR2, NDUFS1, CIRBP, FRMD3, RAD9A, PRRC2A, C5orf15, RELL1, MAPK1IP1L, AACS, FBXL7, TBC1D16, NEGR1, MFSD8, OXR1, ITGBL1, ATP1B2, DTNA, PRKAB2, CREB3L2, NUP42, MCCC2, PLEKHH1, ARFGEF3, STAT5B, NCOA7, KLHL29, PHLDB2, PRKAA2, PI4KA, TNS1, ARK2N, IQCK, TNPO2, SPECC1, AP2M1, PPM1A, UBE3A, SF3B3, SECISBP2, PARP14, FGFR1, SORBS1, ATP5F1B, ATF2, NFIX, GALNT2, MTFR1, RHOJ, LIN52, SNX21, HACE1, PPP1CA, IPO11, ADCY2, PC, GAS7, TMBIM6, BTG1, LRRC37A2, MAP2K6, TNIP1, TMEM59, PTMS, COBLL1, RSRC2, ZBTB46, MTMR10, SEC24D, CNIH3, DOCK10, NMT1, SLC7A2, FER, ZNF117, CDC73, PLXNA2, CYSTM1, CGNL1, VPS13A, ZNF25, UHMK1, SYN2, PRRC2B, ANKRD13D, GJA4, AKAP12, PCID2, SRBD1, AFDN, YPEL1, CREB5, AP3S1, SLC12A2, YTHDC1, RCAN2, VSTM4, DRAM1, TGFBR2, HLA-E, LTBP1, DHX30, CEMIP, C19orf12, ZNF423, MAP3K7, STAT4, NSL1, METTL25, TESC, ZFPM1, SH3D19, PTPRM, ADAMTSL3, ROBO2, HLA-C, IFT20, IL16, TANC1, ARHGAP24, COPZ1, FLRT2, SEPTIN9, CAPRIN1, UTRN, EVI5, FGD4, GFPT2, AGK, TBC1D15, LRP1, CERS6, PAN2, GRID2, DDX3X, BRWD3, KANK3, XRCC5, CACNB2, ZNF224, SERF2, DCDC2C, CNST, REV3L, WDFY3, STT3B, NUP50, PFDN1, ADAM22, ZNF91, EVA1B, PRICKLE1, PHACTR1, CP, REPS1, SLC26A2, ARPP19, MMS22L, LEPROTL1, SLC16A12, S1PR3, DSTN, ZMYM1, PHPT1, SND1, SLC13A4, TBC1D8, PTPN21, TMSB4X, PRRC2C, OSBPL5, TSHZ3, SDCBP, FMNL3, RRP1B, DDX21, BCL2L13, CAVIN3, BRWD1, EYA2, XPO6, INPP4B, GPAT4, KIAA1755

Column: pnas.2114326118.sd03.xlsx-Ast-gene_name
Genes (304): NAMPT, SREBF1, DNAJB1, PLD5, PARD3, HES5, LGALS3, CHD1, IMMP2L, EMID1, PDXK, HILPDA, DYRK1A, CTNNA1, MT1X, AEBP1, FTH1, NKAIN3, TMBIM1, GAPDH, COL4A2, LHFPL6, ID2, GNA14, GINS3, MGAT4C, AKAP12, IFITM3, RAPGEF4, ACTN1, EYA1, PSD2, MAPRE2, UNC5D, USP36, PER3, ANOS1, ID1, METTL2B, CD38, RGL1, TMEM108, IRAG1, GFAP, ZFP36, HSPH1, PAQR6, TLN2, ASPH, NFAT5, IFRD1, RGS7, ZBTB16, DST, NCAN, ARRDC3, MAP4K4, DAAM1, MGST1, MAN1C1, PTPRD, COL21A1, TESK2, MMD2, AQP1, NCAM2, PAMR1, TPCN1, ANKDD1A, ARHGAP26, DNER, C2CD2, AIFM3, KCNJ10, EMP1, STAT3, SORBS1, SLC25A48, FOS, HIP1R, LRMDA, CTH, BCAN, PDK1, AHCYL1, STK24, HSP90AA1, TIPARP, PLSCR1, SLC7A2, HLA-E, DPP6, CACHD1, SYT1, SERINC5, PMP22, ERBIN, SLC13A5, UBE2D3, FYN, GRIK4, SRRM2, MAP3K14, UGCG, PIP4K2A, SEMA5A, ENO2, DPP10, MT-ATP6, DGKD, OXSR1, CNN3, NRP2, DEPP1, MRPS6, ACSS1, TFRC, RASD1, NRP1, MT-ND3, CLU, GNA12, EGLN3, LRRC7, GADD45B, ARIH1, HSPA1B, SLC7A5, CRYAB, ADCY2, DPYSL2, CAMK2G, NR4A2, GAB2, ETV6, CEBPD, YBX3, TPD52L1, ST6GALNAC3, PGK1, PDK4, KNDC1, UNC5C, CNTNAP3, TSC22D1, RFX4, OAF, MT-ND4, PKD1, VPS37B, ELL2, PALLD, ALK, SMS, NALF1, CASKIN1, SNRNP70, SLC20A2, CD81, RAB11FIP3, MARCHF3, SYAP1, MT-CYB, PTPN9, KCND3, ECE1, CD44, RALGDS, AFF1, FTL, SLC6A1, CACNA1C, GJA1, GMPR, C3orf70, HAP1, P4HA1, FBXO32, PRELID2, POU6F2, EPAS1, RGR, DENND4A, OSBPL3, FLNA, HSPA1A, MCF2L2, OSMR, STOM, DCHS2, ATP1B3, SLC39A14, BTAF1, BRINP2, IGFBP7, CLIC4, GRIA2, CHI3L1, MAOB, BRINP3, COL16A1, AKAP10, TTYH1, ZNF98, SNORC, GRID2, PTTG1IP, HSPA9, PTGES3, ZNF331, KSR1, HMGN3, CNTNAP3B, IRS2, NLGN4Y, CIRBP, ITGAV, NDRG2, ZFYVE28, HPSE2, ACOT11, ELOVL5, ARHGEF3, BAG3, RNF19A, HMBOX1, ITPKB, KAZN, PDGFRB, PDE10A, MFGE8, CSPG5, ESYT2, ACSS3, MRTFA, HSPB1, SEPTIN9, MIDN, ANGPTL4, VSIR, LRRTM4, ENTREP1, PLCE1, NXN, TAB2, SFXN5, PLEKHA6, SAMD4A, FAM107A, PLOD2, ABCD2, PAM, RYR3, COLEC12, EPM2A, ITM2C, LRRC4C, REV3L, MFHAS1, HGF, NTNG1, GLIS3, COL5A3, MXI1, MRPL41, SMAD1, CTNNB1, TRIO, DRC11, PER1, CHSY1, NTM, BACH2, PGAP1, EPHB1, LRRC4B, FAM20C, EVA1C, UBC, DAAM2, FRMD4A, TUBB2B, VEGFA, AQP4, ST6GAL1, SLC25A18, ADGRB1, FOSL2, LUZP2, FN1, PTPN13, NCKAP5, BCL6, NDRG1, FGF2, ACACA, RANBP2, TPST1, MGLL, SLC9A9, MAPK4, SGCD, FGFR3, CYB5B

Column: pnas.2114326118.sd03.xlsx-End-gene_name
Genes (867): HIC1, IL1R1, RASSF3, PRICKLE2, G3BP1, LDLRAD4, SGPP2, CD320, SH3BGRL, MT1E, MRPS6, RBMS2, SLCO4A1, CD34, ADGRL4, IGFBP4, HSP90AB1, ACTA2, AKAP6, BAIAP2, SLCO3A1, SLC38A5, CCDC141, ELK3, HEY1, ARL5B, SLC12A2, BCAM, DGKI, SLMAP, PRMT9, BNIP3L, WARS1, STARD9, IQSEC1, CSRNP1, PROCR, BACH1, ADGRG1, CPQ, SLC26A2, FYN, GJA1, FGD5, KANK1, TBC1D22A, ITGA1, MFSD2A, MRTFB, VGLL4, HECW2, GNAI3, TFRC, RCAN2, CSNK1E, GPR85, AFMID, PLCB4, PLLP, SLC52A3, HLA-E, TAGLN2, RND3, IFIT3, TMSB10, CARHSP1, TLE1, TBX18, PLAT, CDC42EP5, NOL4, RPL13, ACVR1, P4HA1, GAS6, CCDC107, VEGFA, MIA2, CAV1, TIPARP, KMT2E, KDM7A, CDYL2, PDK1, KCTD12, DUSP6, FBXW7, CLIC2, LAMA4, BTG2, ST6GAL1, NKD1, IFI16, MLLT3, PRDM1, ARHGEF28, APCDD1, ADCY9, TM4SF18, TUBA1C, RALGAPA2, BSG, CCDC149, SNED1, DYNC2I1, PLAUR, TIMP3, PECAM1, BMP6, ZFYVE28, TAGLN, NKAIN2, SPOCK3, LMO2, PDLIM5, MORC3, COXFA4L2, THSD1, MAP4K4, DHRS3, MALT1, FOXN3, UNC13C, PON2, IER2, GLCCI1, RFX3, ST18, CFDP1, KCNT2, LIMCH1, SEC14L1, SORT1, SORBS2, ARHGAP17, CDH18, FOS, DPP10, WWTR1, BMPR1A, DPH6, VPS35L, FOXQ1, VWA8, UPF3A, ERO1A, FGD6, SLFN5, PLXND1, ADCY5, HSPH1, MGLL, PICALM, MAML3, LRRC17, RCBTB2, STK3, MEF2A, INPP5D, MOSMO, HLA-DRB1, TPI1, KAZN, SMCHD1, LPCAT3, DUSP23, PPP1R12B, GFOD1, ITGA5, SYNPO2, SIN3B, GNA13, ZMYND8, CD55, EMP1, NR3C2, ID3, HK1, CDH6, CAV2, ACSL5, CDKN1C, PDGFRB, ST3GAL6, NEO1, USP15, DOCK4, HIPK2, ID1, TBL1X, RBMS1, LRRC37A3, HIP1, USP9X, DUSP1, MT2A, SON, ATP1B3, RBM17, APOLD1, TRPC6, HSPD1, PRUNE2, ABLIM1, XAF1, PPP3CA, NACC2, FAM171A1, PRKX, FGFR1, CPED1, PTPN14, TRPM3, KDM6A, RCSD1, FMNL2, LSS, TNFRSF10B, SLC7A8, PDK3, RREB1, TSC22D3, HIPK1, TSPAN5, SYTL2, FAM107A, SMAD3, SGMS1, IGFBP7, TBC1D1, GPCPD1, B2M, THRB, TEC, ISM1, RANBP2, SOX13, L3MBTL4, PLOD2, DACH1, FOXC1, CACNA1C, STAT3, KCNAB1, KIAA1671, OSMR, MPP1, PTTG1IP, INSR, ANGPT2, GULP1, MYO10, PLEKHG1, NAV2, RHOB, TSPAN14, PCDH9, PRKCE, SLC5A6, ANKRD37, RPGR, LRRC32, SOX5, PPP1CB, GRAMD1A, ANXA2, ABCC4, GAB2, HMCN1, TOX, EGFR, FBXL13, LPIN2, FLT1, KLF12, SBNO2, DNAJC5, NTN4, LAMA5, PRX, IGF2BP2, CSNK1A1, PDZD2, ARSG, GFAP, ABHD5, ABCG1, B4GALT5, APBB2, CP, EVA1C, LCORL, PLCL1, ANKS1A, CMSS1, A2M, ZNF385D, FRMD4B, NLK, BMERB1, ACER3, LIFR, PLP1, KIAA1217, HILPDA, AFAP1L2, PITPNM2, ANKRD12, HES4, SEMA6B, ABCA1, RPS6KA3, NOS3, UPP1, KCNMA1, ARRDC3, PDE10A, ACTN4, CCN2, NHS, IFIT1, RFC3, DYRK1A, SLC4A7, SH3GL1, ANKRD11, UBR5, MCAM, SLC39A8, PTPRG, SLC16A1, GBE1, RFTN1, ASRGL1, CERK, TANC2, CYBA, AGAP1, PIK3R3, ASAP2, ANGPTL4, AFDN, EDN3, WTAP, SCAF4, MCL1, LAMA3, ITGA8, GRB10, UGP2, MAP2K1, CREM, H2AC6, TMEM204, ROCK1, MYH11, TCF4, DIPK2B, TBC1D9, SLC22A23, MT-CO3, TUT7, SLC1A2, FKBP5, GRIA2, ZBTB1, CDH13, PTPN12, LITAF, SPP1, CXCL12, HLA-A, HYAL2, ARL17B, CLMN, PTPN1, TAF1, NARF, SEMA3F, EPHA3, TGFB2, PIP4K2A, LRRC1, PCSK5, MYRIP, BOC, NPC1, ARL4A, KLHL2, ATP1A1, LMCD1, SMURF1, GAPDH, ACSL4, EGFL7, NDUFS2, SMAD6, AOPEP, ABCD3, SHANK3, GBP4, KCTD8, AFF3, ANKRD29, IFI44L, GIT1, UBR1, DHX15, TTN, HSPB1, HEY2, CDKN1A, LPAR6, COL4A2, ANKRD17, FRY, KLF10, MFHAS1, TTLL7, LAMC1, SERTAD1, NR4A1, RTN3, PELI1, MGMT, DENND2C, BAG3, RASGRP3, ZFHX3, DDIT4, RHOBTB1, CTNNA3, SLFN12L, GGT5, MFGE8, SLC16A14, CACNA2D3, CYTH3, LGALS3, SLC2A3, CEMIP, PLA1A, BACE2, SHLD1, CLDN5, PRKCB, NPIPB5, EMP2, ELMO1, UBC, DPYD, RYR3, MAGI2, DOCK9, TCAF2, NCAM2, TUBB4B, TGM2, SOCS3, PPP2R2B, ADAMTS8, TIAM1, MICALL2, SLC24A2, EML1, GTF2I, FAM13A, EGLN1, CSRP2, ANKS1B, TBX3, FILIP1L, CMIP, TMEM50B, ATP11A, SLC16A6, EBF1, UGCG, HIVEP2, CADPS2, LRRC8A, TPM2, CX3CL1, NFIA, NFKBIZ, PROM1, IFITM2, GOLIM4, NOTCH3, GUCY1A1, MGAT1, HIF3A, FLNB, SRGN, ERG, LRATD1, CAMTA1, IL4R, ST8SIA4, FOXO3, ABCG2, SLC38A2, DYNC1I1, DIP2A, ENOSF1, NRP1, RUNDC3B, ACER2, SRGAP2C, AMOTL2, IL18R1, RAPGEF4, HLF, AKAP12, RBP1, JMJD1C, MCTP1, RIT1, SCARB1, PGM5, ARHGAP29, C11orf96, NPIPB13, ARHGAP10, CHSY1, SMAD7, CFH, LTBP1, FAM219A, ELF2, MT-CYB, TSHZ1, H3-3B, DEPP1, STK33, WTIP, HMGN3, RGS6, ACTN2, MYOM1, ESYT2, TBCD, UXS1, CCN1, THSD4, NOS1AP, CA4, NUAK1, RPL14, ADK, NET1, MBP, MGAT5, CHIC2, CYTH1, PIP5K1B, PGK1, FNDC3B, ITIH5, YBX3, CHD1L, TET1, MTSS1, NSUN6, NTN1, SYNM, DNM3, ARHGAP18, ZNF521, IFITM3, CLYBL, GIMAP7, PRTG, GLIS3, ATL2, NR4A2, INPP4B, RUNX1T1, GARNL3, RAP1B, ENTPD1, CCNY, SSBP3, RNASE1, PODXL, CRISPLD2, JAG1, RAB30, KLF6, FBXO32, CALD1, PLSCR1, CLEC2D, RBM20, SLC44A1, NRIP1, PPARG, MGP, PLIN2, HLA-B, NUDT4, ADAMTS9, KIF13A, MIDN, TPM3, NR3C1, PHLDB1, ZNRF3, PPP1R9A, MYLK, CPNE8, TNFRSF10D, SORBS1, PHLDB2, ADIPOR2, BAMBI, ZBTB16, CCND1, ANTXR1, MTUS2, SULF2, NAF1, RNF145, NOTUM, CYLD, EHD2, DLC1, CNOT6L, PHF10, STARD4, KLHL29, RAPH1, TRERF1, SRGAP2, ATP7B, GRK5, MGAT4A, NCKAP5, STOX2, GOLPH3, SLC7A1, EFHD1, ZNF704, SELENOP, RELL1, NCOR2, PPM1H, ARNT2, ELL2, VMP1, DBN1, DOCK10, RAMP2, NAALADL2, PDCD4, NDRG1, ATP1A2, PDE1A, PALMD, LYPLAL1, YWHAG, PTPRB, ADGRL2, S100A10, ITM2A, COBLL1, INTS6, RNF152, RPL29, PLPPR4, ADM, RNF24, NRP2, PDK4, CDC14B, STXBP6, RSU1, PAPSS2, ADIRF, MAFF, PAXBP1, ZNF331, CPEB4, DGKB, SERPINH1, PRDX6, SLIT3, SLC38A11, GRIN2A, UNC5C, SLC16A3, PCED1B, BCAR1, NALF1, RAB8B, PMAIP1, ACOX1, CHST15, JUNB, SEMA3G, MT1M, CCSER1, MYL9, SPTAN1, ST6GALNAC3, RYR2, PALM, ADAMTS1, HSP90B1, PFKL, ZNF423, CAMK2G, NEDD9, ALPL, REEP3, ENO2, CAMK2D, FAM117B, ELN, GSN, ROR1, MCF2L, NHERF2, GAB1, HIPK3, PALLD, TPST1, PIGC, S1PR1, TNFSF10, EXT1, PEBP1, USP34, MT1X, CTBP2, BCAS2, CSRP1, TRABD2B, LAPTM4A, PRKCA, ENAH, TMEM268, ELOVL7, RSAD2, TNFRSF19, MSRB3, CSNK1D, TEAD4, RIMKLB, FOSL2, PIP5K1C, CCPG1, CEBPD, SYTL4, TJP1, ANKRD44, FOXF2, DISC1, PITPNC1, PDE3A, ZNF141, TSHZ2, DENND4A, PPP2R5C, ATF3, NAMPT, TNS1, RGS5, VIM, CSGALNACT1, ZNF385B, DENND2A, SASH1, VWF, TMEFF2, SLC2A1, DSTN, PTPRM, PLSCR4, GALNT18, NKTR, MAGI1, ANO2, ATP2A2, IRAK3, CBLB, LBR, PARD3B, XRN2, MARCHF3, IFI27, MTHFD1L, LIMK2, RASIP1, ETS2, UBE2D3, USP12, ICAM2, PARVB, ENG, APP, PRKD1, SLCO1A2, ZFAND3, ADGRF5, COL4A1, HOPX, ARHGAP26, CYCS, HABP4, SRGAP2B, ITM2B, TMEM88, G3BP2, NPAS2, PLS3, BBX, IFNGR2, TMEM184B, RNF220, STAM, ITGA6, WDR13, NDUFV2, SOX6, JCAD, SAMM50, CD46, AMD1, PNP, UAP1, TUBB6, ZIC2, FLI1, CNOT8, DMD, NCALD, NT5DC1, IFI6, USP9Y, TNXB, CAPS2, ST8SIA6, UBE2H, PXN, NGLY1, NME3, ROBO4, TCIM, SESN3, PDXK, RUSC2, LY6E, PRKG1, PDGFB, GNAS, MAML2, HEG1, UBA6, ZNF362, SLC39A10, HYCC1, MIMS1, SERINC5, LCP2, TACC1, COA1

Column: pnas.2114326118.sd03.xlsx-Ex-gene_name
Genes (269): USP25, RTN4, NRGN, GRM1, PRELID1, PLCB1, CDH18, ATP6V0E2, COX4I1, ATP1A1, CFL1, SPARCL1, DSE, FOS, ZNF638, CXADR, TUBB4B, SYNGR3, CAP2, AKAP8L, VDAC1, ITGAV, CEND1, PTPRO, RPS6KA5, NRSN1, GPC6, UQCRH, PCDH11Y, ATF3, ADAMTSL1, MGLL, VGF, CPEB4, DYRK1A, IPCEF1, NBL1, ZNF385D, MAP7, NEDD4L, MBNL1, ASPNAT, BCL6, KCNF1, CALM3, NRN1, SLC25A3, STMN1, EIF4A2, ITSN1, UPP2, PLEKHA5, RTN1, HS3ST4, MDH1, HS6ST3, ASXL3, PGP, GABRG3, P2RY14, BASP1, MROH1, TRMT9B, SYN3, DYNLL1, SGCD, SV2B, CPNE4, STMN3, R3HDM1, SEMA3C, PTPRK, GADD45G, ROBO1, GAPDH, KCNH7, UBE2M, ZNF331, HSPA1A, EIF1, ZNF609, TUBA1B, SNCG, SCG5, CCBE1, PDE7B, DGKG, MLIP, LRMDA, MARCHF1, DNAJB1, TMEM160, DAPK1, MGST1, PPP4R4, ARL17B, PDE4DIP, SDK1, ARID5B, NELL1, PGAM1, SLC25A4, GLIS3, TOX, DCC, BEX1, MYO9B, CDH13, CACNA1C, PLP1, CACNB2, LDHB, ADARB1, GUK1, TUBA4A, GAP43, ADAMTS16, NEFL, MLLT3, NEFM, FRMD5, WSB2, SCN1B, RAB3A, TUBA1A, PDE10A, PCDH11X, CPLX1, MAP1B, CALN1, PTGS2, LINGO2, SERPINE2, CCK, KCNJ6, GABRA1, RGS6, GRM3, RCAN1, PRKAR2B, GRID2, SLC39A11, SARAF, STMN2, PPFIA2, MOAP1, SYT11, NPAS4, ZNF804B, SON, ITM2C, SYP, ARF5, SPATS2L, FTH1, SPCS1, SMYD3, SLC22A17, SNED1, RASGRF1, SELENOW, PKM, TRPM3, ASTN2, PINK1, LMO4, SORT1, SNN, KIF13A, GRIA4, RPH3A, GOT1, PTTG1IP, PCMT1, FAIM2, PTGR1, SULT4A1, BRK1, DIRAS2, HSPA8, GNAS, HSPB1, SEMA3E, TNNT2, NCAM2, TSPAN7, BTBD9, ATP6AP2, CCNI, ATP2B2, IQCJ-SCHIP1, TLE5, CCDC3, BEX4, DIRAS1, MAP4K5, HSPH1, FBXO33, TTC3, FEZ1, THY1, TIAM1, SHISA9, SERINC5, IL1RAPL2, NEUROD6, OLFM1, AMPH, CKB, JAK2, FOXP2, TUBB2A, BRWD1, AP2M1, EID1, LRRN3, NIN, CHGA, TAFA2, NCOA1, TUBB, DAB1, BNIP3, DLC1, FNIP2, REDIC1, LDHA, ELL2, NAMPT, RPL15, CELF1, TAGLN3, CDH20, NUAK1, SLC24A2, CLU, SLIT2, RXFP1, CTNNA3, CUX2, SEZ6L2, ATP5F1B, GLUL, OTOGL, IQGAP1, CABP1, ST8SIA5, KIF5A, CD81, RGS4, PEBP1, MDGA2, CCN1, ASIC2, CCDC85B, KIAA1217, BACE2, RFX3, TMSB4X, TTC28, CNTN3, CADPS2, MBNL2, ETV5, STXBP6, ATP1B1, EPHA6, DSCAM, ARHGDIG

Column: pnas.2114326118.sd03.xlsx-Inh-gene_name
Genes (70): TMEM41B, ZNF124, KIRREL3, TMEM50B, PPFIBP1, SYNJ1, TRHDE, MAP3K5, DYRK1A, SYN3, DUSP1, SAMD5, DNAJB1, SON, LRP8, TTC3, DPP6, SLC2A3, PDXK, JUN, NCAM2, JUNB, ZNF804B, FGF1, SYN2, DCC, CNTNAP3B, ARL17B, HSPA1A, VIP, PCDH11Y, PRNP, PLP1, CRH, EGR1, RPS6KA5, SHC3, TIAM1, ATP6V0E2, ETV5, HSPH1, FOS, BRWD1, ITSN1, FOSB, TRAPPC9, PDE10A, NTM, IQCJ-SCHIP1, UBC, PTPRT, MT-CO1, APP, CDH13, GRIN1, CTNNA3, NR4A1, VGF, DSCAM, HOMER1, HMGCS1, ELOVL5, SOX5, ANKRD55, ZBTB20, SST, JUND, EYS, GRM8, HSP90AA1

Column: pnas.2114326118.sd03.xlsx-Mic-gene_name
Genes (671): WDFY4, LST1, ANKS1A, ARHGAP18, ASAP1, UBA6, CEBPD, FGD4, MCTP1, FCGR3A, CX3CR1, PCDH9, RNF144B, TMEM273, SYNDIG1, H2AC6, DAAM1, MIMS1, AGFG1, UBASH3B, MAP2K6, TPRG1, SNX9, SNX29, SCIN, PLXNC1, ITSN1, RGS16, UST, SLC39A10, RPS19, DPP10, EFR3A, DTNA, TMEM140, FCER1G, NOS1AP, NR4A3, MAP4K4, GCNT2, ERC2, APP, STARD13, TNFRSF13C, LPAR1, KCNQ1, ITM2B, PSTPIP2, GOLGA4, RAB31, ARL17B, BACH1, NXN, CTNNA3, RGL1, CKB, LDHA, BCL6, HTRA1, KBTBD12, LILRB4, MTURN, BRINP2, HIF1A, CCDC50, PSD3, SPNS2, FMNL3, SRGAP2B, GNS, JARID2, TTC28, MS4A6A, TRANK1, DENND4C, DENND3, NLRP1, CPM, USP36, NFKB1, GPR34, DLEU7, RASGEF1C, MX1, IL4R, ADAM9, PTAFR, PER1, TRPM2, USP6NL, LIMD1, SLC1A3, CXCR4, KCNIP1, SALL1, GPRIN3, CD163L1, ITPR2, PRKD3, PLD3, MYO18A, SEC14L1, SLC44A1, PLEKHA2, SERPINA1, NCK2, PLCXD3, SGMS1, FTH1, SOX5, SUSD1, PARP9, SLC7A5, CPVL, AFF3, SPECC1, RNF125, MCL1, HCLS1, FMN1, PDE8A, MALT1, MAP4K3, FPR1, CTBP2, TFRC, SUSD3, GLDN, MEF2C, LYST, TNFRSF1B, TRPS1, LRRK2, GAS7, CAMK1D, HIVEP2, LY86, IL1RAPL1, PFKFB3, OSBPL11, TPM4, FOXO1, PHF20, SORL1, SYNJ1, B4GALT5, SSBP2, LITAF, SCFD2, DPYS, BCAR3, GPD2, LRIG1, SRGAP1, FOXP1, DENND11, TOM1, GAK, DOP1B, MAP3K5, HAMP, RERE, PARVG, ESRRG, PPARG, ANK2, NLRC5, PLSCR1, HERPUD1, KCNMA1, MAP3K8, AMZ1, RNMT, XRN2, SYTL3, RNF149, FAM162A, RBMS1, GLUL, CD83, RUNX2, CAMK2D, YBX3, ARID5B, B4GALT1, SRGAP2, ADAP2, BIN2, FPR3, EPN2, ATXN1, TBC1D9, WSB1, CD163, GAL3ST4, RYR1, PANK2, GARNL3, NR3C2, IL17RA, NFIL3, PIP5K1B, RLF, RASGEF1B, SDC2, ZBTB16, BMP2K, PDE3B, NUP58, DDX21, VSIR, RASAL2, CELF2, MAN1A1, PLTP, P3H2, PTPN2, WLS, C1QC, PIM1, ABR, CSGALNACT1, BCL2A1, FYN, SNRNP70, UVRAG, ARHGEF7, ESYT2, CADM1, GK, ACER3, PLD4, GNAQ, ASTN1, NIBAN1, LIMK2, WNT2B, GPNMB, KIF26B, MAF, USP25, KLHL6, MB21D2, ABCA1, ZC3HAV1, FBXL5, P4HA1, HK2, CDH23, SELPLG, LIPC, NEDD9, MITF, SPTLC2, DEPTOR, LYVE1, NR4A1, DDIT4, BICRAL, RAP1GAP2, BASP1, PLCG2, FNIP2, P2RY12, SFMBT2, ANXA4, TLR2, PTPN1, BNIP3L, PMEPA1, APOC1, TBC1D8, ETS2, SNX18, MRC1, PIK3R1, FCGR1A, WDFY2, CREM, MAFB, NKAIN2, STAT3, ANKRD22, GLCE, AMPD2, INPP4A, RAB1A, PLP1, TRAK1, HSPH1, OXSR1, HMOX1, MFSD1, ARHGAP26, KLF12, NR4A2, METTL9, PADI2, IQGAP1, PAG1, VEGFA, SYAP1, JDP2, VSIG4, PCNX2, VMP1, RHBDF2, ERO1A, ATP2C1, THEMIS2, C5AR1, LRP1B, ZFHX3, PCSK5, ZFP36, HLA-DQB1, TASL, RAB20, TBC1D30, FLT1, BCO2, KDM4B, RHOB, ITGAM, ZNRF2, SH3RF3, BCL2, HLA-A, CERS6, MYO10, LAP3, H2BC18, LPCAT1, INPP4B, SLC40A1, LPAR5, USP15, GPCPD1, PGCKA1, ROR2, MEF2A, LTC4S, BCAT1, TBC1D4, EDA, TPCN1, GRB2, E2F3, KLHL18, TGFBR1, XYLT1, PLEK, SH3TC1, NCOA5, CAPZB, HSP90B1, PRKCH, SH3PXD2B, RASGRP3, C1QA, NAV1, SLC29A3, PLCL2, TYMP, ST14, CD14, TBC1D14, FTL, ATF3, EPB41L3, CPEB4, DCAF6, MAP3K14, IL1RAP, ST6GALNAC3, FNDC3B, MAT2A, RPS6KA5, PFKL, ELK3, PRKCE, CD93, CHST11, HS3ST4, GALNT2, ZBTB20, DHRS9, LIMS1, SPATA6, TSPAN5, HPGDS, MARCKS, CH25H, CDH13, PLXDC1, HSP90AA1, EGLN1, LRRK1, RBPJ, MARCHF3, MGAT1, IKZF2, SNAPC1, CARD11, PDK4, PELI2, ULK2, FKBP5, HIVEP1, MSR1, KDM3A, PEBP1, CDK14, HDAC4, CYSLTR1, ELL2, FIRRM, MRC2, SLIT2, SLC16A3, GPR65, INPP5D, PAPOLG, NAV3, ZNF652, RGS10, PRKAG2, ARHGAP17, CST3, POU2F2, FCGR2A, EML1, TAMALIN, HEATR3, SLC11A2, PDK1, AOAH, NFKBID, SON, ACY3, C12orf76, RANBP2, ATM, PLA2G7, MT2A, FOLR2, PER3, ACSL1, NEXMIF, LPXN, NAV2, OSBPL6, CEMIP2, DUSP1, BRWD1, HIPK3, STON2, C1QB, CACNB4, ASAH1, MCF2L, LY96, CSF1R, SOAT1, ARHGEF6, ZNF804A, UGCG, CTNNB1, BLNK, GNA12, JAK3, ATP13A3, TANC2, LYN, MIS18BP1, SRGAP3, SPIN1, NSMAF, HSPA5, SND1, CLCN5, HLA-B, PGK1, MCF2L2, ERGIC1, CECR2, PID1, IGF2R, RAB27A, GNA13, SH3BP5, PTPN14, FGL1, DPYD, ADAM10, ITGAV, SPP1, FOXP2, RBM47, TMEM170B, SSH2, CACNA1A, ATG7, PYGL, ATP6V1B2, KIF16B, KHDRBS3, CUL1, A2M, MARCHF1, NPC1, RUNX1, KCNQ3, IRAG2, DSCAM, ATP6V0A1, SLA, SDCBP, TMEM163, OLR1, RGS1, TAL1, TGFB1, FARP1, CHSY1, MAMDC2, P2RY13, ARHGAP22, PILRA, LPIN2, REL, FAM13A, TPTEP2-CSNK1E, PIK3AP1, ZNF710, ACSL4, PLIN2, NGLY1, IL1B, FRMD4A, TNRC18, SEMA4D, PLAT, RAMP1, SAMD4A, RPS2, PHC2, RPS6KA3, FAM177B, GLIPR1, TNFAIP8, KLF6, SLC11A1, DYRK1A, ZNF292, IFNGR2, SLC2A3, LPAR6, CYFIP1, MED12L, ZFP36L2, ITPR1, PAXBP1, PLAUR, KDM7A, GRID2, UBE2D3, NAMPT, KLHL2, UBE2G2, IDH2, EPSTI1, GIMAP8, TTYH3, CPED1, ZMYND11, IGF1, SSBP3, ATP1B3, ITGB5, SLC31A1, IFI44L, SRGN, RSRP1, TRAPPC10, IQGAP2, PTPRG, IFRD1, TANC1, AZIN2, ALPK1, SIPA1L1, C12orf75, SAT1, IL6ST, MX2, RUBCNL, ABCC4, APPL2, FRMD4B, OTULINL, ANKRD44, SLC9A9, FKBP15, OAS1, MS4A4A, PRDM11, FMNL2, PTK2B, MKNK1, NFIA, FNDC3A, TBXAS1, UBXN2B, CHST15, INSIG2, ADGRE2, ITGB2, CDCP1, DARS1, ZNF331, GPR155, SAMSN1, DMXL2, FCGBP, PPP6R2, MNDA, MAGI2, CTSB, RANBP9, PPARD, SYT6, MAN2A1, AIG1, TTC3, YEATS2, ETV6, NHSL1, KDM4C, PGM5, DIP2B, PDE4D, DOCK5, GBE1, RASSF4, CD9, FAM110B, FOSL2, CYTH1, CD300A, LRRC37A3, CYRIA, CD69, ENTPD1, SLC4A7, ZNF609, ALPK3, ENO1, MYO1E, PDXK, PARVB, KYNU, TNFSF13B, CD55, RBM19, BST2, EDEM1, ADAMTS17, PPP1CB, NLGN4Y, SESN3
